Paper: PMC8548127
Source: Rummagene, which extracts columns of genes from supplementary tables. Genes are given as human symbols even where the study used another organism, and not in the table's order.

Column: SCI2021-5592804.nxml--Gene
Caption: 6, q value < 0.05, and FPKM > 50 in the spheroid culture group (**Table 2**)  Among the DEGs between the spheroid and monolayer culture groups, we extracted genes with Log2(fold change) ≥ 6, q value < 0.05, and FPKM > 50 in the spheroid culture groupAREGSTC1SLC16A6CXCL8PTGS2PTHLHFAM20ANR4A2APOEIL11
Genes (10): PTGS2, STC1, FAM20A, CXCL8, AREG, PTHLH, SLC16A6, IL11, NR4A2, APOE
